Paper: PMC10791014
Gene lists read by software from the paper's tables and supplementary files (Rummagene). Names were converted to human gene symbols, whatever the organism studied; row order is not kept.

Column: ACN3-11-225-s002.docx-0-Supplementary_Table_5_Characteristics_of_Patients_with_Ovarian_teratoma_Control_group
Genes (11): PLAC8, C9, C7, C4A, C3, C5, C6, C12orf57, SUPT20H, BBS9, C2

Column: ACN3-11-225-s003.docx-0-Supplementary_Table_6_Somatic_mutation_profiles_of_Patients_with_anti-NMDAR_encephalitis_and_Control_3
Genes (32): SLC22A5, TEX11, TTN, POLH, DAG1, RAD54B, SLC26A1, PRIMPOL, LRRK2, CERS1, UGT1A8, ABCC8, MCCC2, SLC22A12, RNF213, SLC26A4, USH2A, SLC2A9, GOSR2, SDCCAG8, C7, PMM2, ACADS, CD36, CAPN3, MPL, FUT2, ABCA4, TUBB2B, PDE11A, PADI3, GMPPB
